Source: Rummagene, which extracts columns of genes from supplementary tables. Genes are given as human symbols even where the study used another organism, and not in the table's order.

Genes (27): ACTL6A, CCND2, DAXX, DCPH1, DCTPP1, GNPNAT1, JUNB, LEF1, MECOM, MORF4L2, NFATC2, PBX1, PLAU, PSMA7, PSMD14, PSME1, RAD51, RPA3, S100A11, SCD, SGCB, TANK, TONSL, TPT1, VAV3, VDAC3, WNT7B
Column: fimmu-14-1127982.nxml--Gene_Symnol
Caption: genes merged from the list and their coefficients were shown in Figure 2E and **Table 1**  Coefficients of the signature DRGsMECOMRPA3MORF4L2ACTL6ANFATC2S100A11VDAC3PSMD14TANKWNT7BTONSLVAV3PLAUGNPNAT1PSME1JUNBLEF1RAD51PSMA7DAXXPBX1DCTPP1CCND2SCDARMT1TPT1SGCB

Genes (51): ACTL6A, BATF, CCNB1, CCND2, CD74, DAXX, DCPH1, DCTPP1, FBXO45, FBXO6, FN1, FOS, GNPNAT1, HLA-DQA1, HLA-DQB1, INPP1, ITGAL, JUN, JUNB, LEF1, MAD2L1, MECOM, MORF4L2, NFATC2, NFKB2, NSMCE2, PBX1, PLAU, PLK1, POLR2K, PSMA7, PSMB8, PSMB9, PSMD14, PSMD2, PSME1, RAC2, RAD51, RPA3, S100A11, SCD, SGCB, TANK, TNFRSF1B, TNIP1, TONSL, TPT1, VAV3, VDAC3, WNT7B, YWHAZ
Column: DataSheet_1.docx-2-Gene_Symbol
Caption: from the GEO database. More clinical information about the three cohort was shown in **Supplementary Table S1**  Click here for additional data file

Paper: PMC10080010
